Paper: PMC3066184
Gene lists read by software from the paper's tables and supplementary files (Rummagene). Names were converted to human gene symbols, whatever the organism studied; row order is not kept.

Column: pone.0017539.s001.doc-6-SYMBOL
Caption: **File S1**  File S1 contains nine supplemental figures, nine supplemental tables and a supporting methods section.(DOC)  Click here for additional data file
Genes (43): DYM, HSF2BP, WDR25, UPK3B, WARS1, TBC1D5, BAMBI, HHIPL2, SYCP3, LMNB2, JMJD7, GSTM1, UGT2B17, RFPL3, SIGLEC5, GSTT1, CDH24, ZNF500, PLA2G4B, GBA1, OR2T3, COL5A2, CLCC1, STK10, ZSCAN23, RHD, RRP7A, OR7D2, MZT2A, CHRNA3, DHTKD1, PRKG1, JMJD7-PLA2G4B, ANXA2, BLTP3A, RASSF7, HLCS, HLA-DRB5, SIGLEC14, PRPS1L1, ZFYVE1, FYCO1, IL19
